Gene lists read by software from the paper's tables and supplementary files (Rummagene). Names were converted to human gene symbols, whatever the organism studied; row order is not kept.

Genes (21): ACER3 ARF3 CPNE3 DEGS1 ECHS1 GPD1L GPX1 INPP5F MAPKAPK2 MED20 PI4KB PLA2G4A PMVK PNPLA2 PNPLA4 SCD SLC25A1 SLC44A1 SREBF2 STARD7 TGFB1
Column: 41419_2025_8388_MOESM1_ESM.docx-0-Supplementary_materials

Paper: PMC12876964
